Paper: PMC6360663
Source: Rummagene, which extracts columns of genes from supplementary tables. Genes are given as human symbols even where the study used another organism, and not in the table's order.

Column: 13229_2019_Article_255.nxml--Tracts
Caption: radiata (PCR), cingulate gyrus-cingulum portion (CGC), and superior longitudinal fasciculus (SLF) ( see Table **6**)  DTI tracts showing decreased FA in the auditory over-responsive cohortICPCPALICPTRATRPCRECCGCSLFIFOFILF
Genes (5): PTCHD3, FOXK2, CP, QPCT, ATR
